Paper: PMC9563597
Gene lists read by software from the paper's tables and supplementary files (Rummagene). Names were converted to human gene symbols, whatever the organism studied; row order is not kept.

Column: cancers-14-04737.nxml--Probe
Caption: shown in Figure 4A,B. All genes shown in Figure 4A,B showed p-values < 0.001. **Table 2**  Data of the top 10 differentially expressed genes between SyS and SpcS. Mean normalized values for SyS and SpcS, average expression, fold change, raw p-value, and false-discovery-rate (FDR)-adjusted p-values are shownCPT1CTLE1CCDC171CA11DLG4PLOD2PLOD3SYPKAT2AZNF608
Genes (10): SYP CA11 CCDC171 CPT1C TLE1 KAT2A ZNF608 PLOD3 PLOD2 DLG4
